Source: Rummagene, which extracts columns of genes from supplementary tables. Genes are given as human symbols even where the study used another organism, and not in the table's order.

Genes (19): TRIM59, SIAH1, RNF186, ITCH, RNF128, AMFR, TRIM67, TRIM16, UBR1, TRIM8, SYVN1, TRIM26, SMURF1, TRIM28, TRIM38, SH3RF2, TRIM31, RNF5, MKRN1
Column: 12967_2025_Article_6255.nxml-Table_1-Name

Genes (13): CEBPD, TAB2, HMGB1, GPX4, SIRT1, PLIN2, MAP3K7, RHBDF2, SCP2, SYVN1, MDM2, ACLY, FASN
Column: 12967_2025_Article_6255.nxml-Table_1-Targeting_substrate

Genes (11): USP14, USP18, USP15, USP33, USP25, USP4, USP7, USP11, TNFAIP3, CYLD, USP10
Column: 12967_2025_Article_6255.nxml-Table_2-Gene

Genes (5): SIRT6, HSP90AA1, MAP3K5, ZNF638, KLF4
Column: 12967_2025_Article_6255.nxml-Table_2-Targeting_substrate

Genes (6): SYVN1, USP25, SMURF1, USP7, USP11, USP4
Column: 12967_2025_Article_6255.nxml-Table_3-Target

Paper: PMC11938720
